Paper: PMC11814087
Gene lists read by software from the paper's tables and supplementary files (Rummagene). Names were converted to human gene symbols, whatever the organism studied; row order is not kept.

Column: 41467_2025_56853_MOESM3_ESM.xlsx-14-Supplementary_Data_14_Consensus_866_DE_proteins_in_AD_and_the_conserved_DE_proteins_in_mice
Genes (862): A4GALT AAMP ABCC5 ABHD14B ABHD2 ABR ABRACL ABRAXAS1 ACADL ACHE ACSM5 ACSS3 ACTN2 ADAM11 ADAM17 ADAM28 ADAMTS1 ADAMTS2 ADCY1 ADCYAP1 ADGRA1 ADGRB1 ADGRG1 ADH5 ADIRF ADORA1 AFAP1L1 AFF4 AFG1L AGAP2 AGBL4 AIFM3 AKAP8L AKR1C1 AKR1C4 ALDH1L2 ALDH9A1 ALKBH6 ALPL AMD1 AMPD2 ANKRD24 ANKRD34A ANKRD34C ANKRD45 ANKS6 ANO5 ANO6 ANOS1 ANXA1 ANXA5 AOX1 AP1G2 AP3M2 APCS APOBR APOE ARC ARFGAP2 ARHGAP27 ARHGAP6 ARHGAP9 ARHGEF5 ARL11 ARL5B ARVCF ASAP2 ASL ASNS ASPNAT ATP1A1 ATP1A3 ATP1A4 ATP23 ATP5F1A ATP5F1E ATP5PO ATP8A1 B3GALT1 BACE1 BAG3 BASP1 BBOX1 BCKDK BCO2 BDH2 BDNF BIRC2 BLVRB BMPR1A BOLA2 BRD2 BRD3 BRPF1 C1QTNF5 C3 C3orf80 C4A C4B C4BPA C4BPB C5AR1 CA13 CA2 CA3 CA8 CABP1 CACHD1 CACNA1B CACNG2 CACNG8 CALCOCO2 CAMK1G CAMK4 CAMKK2 CAPG CAPN2 CAPS CASKIN1 CASP6 CASP8 CBLN4 CBX5 CCDC28A CCDC3 CCDC91 CCDC9B CD109 CD180 CD209 CD276 CD2AP CD44 CD58 CDC42 CDC50A CDH10 CDH12 CDH20 CDH22 CDH9 CDK2 CDK5R2 CEMIP CEMIP2 CEND1 CEP63 CETN3 CFAP210 CFAP52 CFAP99 CFD CFH CFHR1 CHADL CHGA CHML CHRDL1 CHRM3 CHST11 CHST6 CLDN10 CLEC2L CLK1 CLU CMTM3 CNGA3 CNTNAP3B COA6 COL11A1 COL15A1 COL25A1 COL4A4 COQ9 CORO2A COX19 COX8A CPE CPLX1 CPN2 CPNE6 CPNE9 CPVL CRACDL CREBL2 CRELD1 CRH CRLF1 CTHRC1 CTSS CXCL12 CXCL16 CYBA CYBB CYP2S1 CYP4F11 CYP4F12 CYP4F2 CYP4F3 CYRIB CZIB DAP3 DAPK1 DBI DCTPP1 DDAH2 DDR2 DEK DERA DGCR6 DGKG DGKH DGKI DGKZ DHPS DHRS3 DIRAS1 DKK3 DLD DLK2 DLST DNAJC12 DNAJC19 DNASE2 DOC2B DOCK4 DOK1 DOK3 DPP6 DPYD DRC4 DTX3L DTX4 DUSP9 EEPD1 EFNA3 EI24 EIF1AY ELK1 EMILIN1 EMP3 EMX1 ENSA ENTPD2 EPHX4 ETF1 EVI5L EZH2 EZR F10 F9 FABP5 FABP7 FAHD1 FAM114A1 FAM117B FAM194C FAM199X FAM3A FAM50A FARSA FARSB FASTKD5 FAXC FBL FBP1 FBP2 FBXL16 FCN1 FDX2 FEM1C FERMT3 FGL1 FGL2 FHIP1B FHL1 FJX1 FLT1 FNDC10 FOXG1 FRZB FSTL1 FUNDC2 FXYD7 FZD7 G3BP2 GAB2 GABRA1 GALM GALNT16 GALNT7 GAS7 GBP3 GDF10 GFAP GFRA2 GGA3 GHITM GJA1 GJB6 GMPR GNA12 GNG12 GPC4 GPC5 GPCPD1 GPNMB GPR158 GPR21 GPT GRIA3 GRK2 GRK3 GRN GSTA4 H1-5 H2AC21 H3-3A H3C15 HABP4 HBA1 HBB HBD HCN1 HDAC9 HDGF HEPACAM HERPUD2 HGF HHAT HHIPL1 HIVEP3 HLA-DRA HLA-DRB3 HLA-DRB4 HMGA1 HMGN5 HNMT HPGDS HPR HSPB1 HSPB2 HSPB6 HSPB8 HTR1B HTRA1 HVCN1 HYOU1 ICAM1 IDH1 IFI30 IFI35 IGF1 IGFBP5 IGSF9B IL17D IL17RB IL18 IL33 IL4I1 INVS IP6K2 IPCEF1 IRGQ ISYNA1 ITGA2B ITGA3 ITGA5 ITGA6 ITGA7 ITGAL ITGAV ITGAX ITGB2 ITGB3 ITGB4 ITIH4 ITPKB ITPRID2 KANK2 KANK4 KBTBD3 KBTBD7 KCNMB4 KCNN1 KCNN3 KCTD7 KEAP1 KIF5A KIF5C KLC2 KLHL3 KMT5B KNDC1 KRTCAP2 KYNU LAIR1 LARP4B LCP1 LDOC1 LFNG LGI2 LIMS1 LINGO1 LINGO3 LMTK1 LMTK2 LNP1 LPCAT4 LPIN1 LPL LRPPRC LRRC4B LRRC57 LRRC73 LRRC75A LRRN3 LRRTM3 LRTM2 LRTM3 LSP1 LTF LUC7L LUC7L2 LUC7L3 MACROD1 MACROH2A2 MAGEE1 MALT1 MAOB MAP2K6 MAP2K7 MAP3K5 MAP3K6 MAP3K9 MAPDA MAPK1 MAPK8IP3 MAPT MASP1 MATN2 MDK MEGF9 MELTF MGAT1 MGP MGST3 MICALL2 MIGA1 MITD1 MLIP MMP24 MNS1 MOB1A MOB3C MPP3 MPZ MRPL30 MRPL42 MRPS10 MRPS16 MRPS18B MRPS2 MRPS22 MRPS23 MRPS24 MRPS25 MRPS35 MRPS7 MRPS9 MSR1 MT-ND4 MT-ND5 MT1E MT2A MTBP MTTP MYH7B NACC2 NAP1L3 NAPG NCALD NCBP2AS2 NCF4 NDP NDRG2 NDRG4 NDUFA10 NDUFA11 NDUFA2 NDUFA3 NDUFA5 NDUFA6 NDUFA7 NDUFAF7 NDUFB7 NDUFC1 NECAB1 NECAP1 NECTIN2 NEURL1 NF1 NFATC2 NFKBIA NGEF NHLRC2 NLGN4Y NLK NME5 NMI NOB1 NOCT NOG NOSIP NPNT NPTX2 NPY NRG2 NRIP1 NRIP2 NRN1 NT5C3B NT5DC3 NTN1 NTN3 NUDT14 NUP58 NWD2 NXPH1 OBI1 ODF2 OGDHL OLFM1 OLFM2 OLFM3 OLFML3 OPA3 OPRK1 OR1M1 OXA1L P2RX4 PADI2 PAFAH1B3 PAIP2 PAIP2B PALM3 PAQR8 PARVG PBXIP1 PCDH1 PCDHGC5 PCOLCE PCP4 PCSK1 PCYOX1L PDCD4 PDE5A PDGFC PDGFD PDGFRA PDGFRB PDHA1 PDK1 PDK2 PDK3 PDLIM4 PDLIM5 PDS5B PDYN PDZD2 PDZRN3 PEG10 PGAM5 PGM2 PGM3 PHF24 PHGDH PHYHD1 PHYKPL PIRT PJA2 PKP1 PLBD1 PLCD1 PLCD3 PLCXD2 PLEC PLOD1 PLOD2 PLP2 PLPP1 PLPP3 PLSCR4 PLXNA3 POLE3 POLR2I POLRMT PON3 PORCN PPBP PPEF1 PPIP5K2 PPP2R5B PRAG1 PRAM1 PRDX1 PRKAB2 PRKCD PRKG1 PROS1 PRPF38B PRPH PRRT2 PSD2 PSMB10 PSMB8 PSME1 PSME2 PSTPIP1 PTCD3 PTER PTGR2 PTN PTPRC PTRHD1 PTX3 PUDP PXDC1 PXN PYCARD R3HDM1 R3HDM2 RAB26 RAB27A RAB27B RAB32 RAB43 RABEP2 RAPGEF1 RASA4 RBBP7 RBBP9 RBKS RBM41 RBM4B RCBTB2 RCHY1 RELL1 RELL2 RENBP RET RETREG2 REV3L RGCC RGS4 RHPN2 RILPL2 RIN2 RIOK3 RNASE4 RNASE6 RND2 RNF14 RPH3A RPL34 RPS6KA1 RPS6KA2 RPS6KA5 RRAD RRM1 RSPO3 S100A2 S100A4 S100A6 SAA4 SAMD14 SAMHD1 SARS2 SASS6 SAT2 SATB2 SBSPON SCGN SCIN SCN7A SCUBE1 SDC2 SEC14L5 SELENOH SELENOP SESN1 SESTD1 SFRP1 SFT2D2 SGSM2 SH3BGR SHC3 SHD SHISA4 SHISA7 SHISA8 SIL1 SKAP2 SLC18A3 SLC19A3 SLC1A5 SLC1A7 SLC22A23 SLC25A16 SLC25A22 SLC25A29 SLC25A3 SLC25A36 SLC25A46 SLC2A3 SLC30A3 SLC35A3 SLC35B3 SLC38A2 SLC39A12 SLC39A14 SLC43A2 SLC45A4 SLC46A1 SLC4A10 SLC4A8 SLC5A3 SLC5A7 SLC6A9 SLC7A11 SLC7A2 SLC7A3 SLC7A8 SLCO2A1 SLIRP SLIT2 SLIT3 SMAD4 SMC1A SMOC1 SNAP25 SNAPC3 SNN SNX21 SOAT1 SORCS1 SORCS3 SOX2 SOX6 SP7 SPCS1 SPINDOC SPINT1 SPOCK2 SPOCK3 SPON1 SPP1 SPR SPRED3 SQSTM1 SRGN SRR SRXN1 SSH3 SST SSX2IP STAC2 STAT2 STAT4 STEAP3 STK33 STX1B SULF2 SYNE2 SYNM SYNPO SYT12 TAC3 TAGLN3 TAMALIN TBXA2R TCHP TEF TEP1 TGFB2 THSD7A TIMP1 TIMP2 TIMP3 TLR2 TMEFF2 TMEM121B TMEM222 TMEM43 TMEM47 TMEM67 TMT1B TMX1 TNIP2 TNKS2 TOMM34 TOMM40 TOMM5 TPBG TPH2 TPP2 TRAF1 TREM2 TRIM25 TRIM36 TRIM5 TRIM9 TRIP6 TSFM TSGA10 TSPAN7 TSPO TTC19 TUBE1 TUSC3 UBASH3B UBE4B UBTD1 UCHL5 UIMC1 UNC5B UNC93B1 UPF3B UPP1 UQCRC2 USP11 VAT1L VAV1 VCAM1 VCPKMT VEGFB VGF VIM VIP VMA12 VSIG4 VSTM2A VWA7 VWC2 VWC2L WBP2 WFS1 WLS WNT2B WNT3 WNT5A WNT5B WNT7A WSB2 YJEFN3 YPEL5 ZAP70 ZC3H15 ZCCHC2 ZDHHC1 ZFP36L1 ZNF185

Column: 41467_2025_56853_MOESM3_ESM.xlsx-19-Supplementary_Data_19_Multiomic_ranking_of_genes_proteins_in_AD_and_mouse_models_and_their_AD-related_PUBMED_publication_counts
Genes (273): ACADL ACHE ACSS3 ACTN2 ADAM17 ADGRG1 ADORA1 AGAP2 AIFM3 ALDH1L2 ANKRD24 ANXA1 ANXA5 AOX1 APOBR APOE APP ARC ARHGAP27 ARHGAP6 ARL11 ASPNAT ATP23 ATP5PO ATP8A1 B3GALT1 BACE1 BAG3 BASP1 CA8 CABP1 CACNG2 CACNG8 CAMKK2 CAPG CAPN2 CASKIN1 CASP6 CASP8 CBLN4 CCDC91 CD109 CD180 CD2AP CDC50A CDH10 CDH12 CDH9 CEP63 CFH CHADL CHST11 CLEC2L CLU COL11A1 COL25A1 CORO2A CPE CPLX1 CPNE6 CPNE9 CTHRC1 CTSS DBI DDAH2 DERA DGCR6 DGKH DGKI DGKZ DKK3 DNASE2 DOC2B DPP6 DPYD DRC4 DTX3L EMILIN1 ENSA ENTPD2 EZR FABP5 FABP7 FAM114A1 FBL FERMT3 FHL1 FLT1 FNDC10 FRZB FSTL1 FUNDC2 FXYD7 GABRA1 GALM GFAP GFRA2 GGA3 GHITM GJA1 GMPR GPC4 GPC5 GPCPD1 GPR158 GRN HABP4 HCN1 HGF HPGDS HSPB1 HSPB8 HTRA1 HVCN1 ICAM1 IDH1 IFI35 IGFBP5 IGSF9B IL33 IPCEF1 IRGQ ISYNA1 ITGA5 ITGA6 ITGA7 ITGAV ITGAX ITGB2 ITGB4 KCNMB4 KEAP1 KNDC1 LCP1 LIMS1 LRRC73 LSP1 MAGEE1 MAPDA MAPT MASP1 MATN2 MDK MICALL2 MLIP MRPS16 MRPS24 MRPS9 MTTP NAPG NCALD NCF4 NDRG4 NDUFAF7 NECAB1 NECAP1 NFATC2 NLK NMI NPTX2 NRN1 NTN1 NWD2 NXPH1 OLFM1 OLFM2 OLFM3 OLFML3 P2RX4 PADI2 PAFAH1B3 PARVG PBXIP1 PCOLCE PDK2 PDLIM4 PDLIM5 PDYN PGM2 PHF24 PHYHD1 PLCD1 PLCXD2 PLOD1 PLP2 PLPP3 POLE3 PON3 PORCN PRDX1 PRKCD PROS1 PRPH PRRT2 PSMB10 PSMB8 PSME1 PSME2 PTCD3 PTER PTN PTPRC PXN PYCARD R3HDM2 RAB26 RAB27A RAB27B RAB32 RASA4 RBM41 RENBP RGCC RNASE4 RND2 RPH3A S100A4 S100A6 SAA4 SAMD14 SAMHD1 SASS6 SAT2 SATB2 SCGN SCIN SCN7A SCUBE1 SDC2 SFRP1 SGSM2 SKAP2 SLC18A3 SLC1A5 SLC22A23 SLC25A36 SLC2A3 SLC39A14 SLC4A10 SLC5A3 SLC5A7 SLC6A9 SLC7A11 SLC7A3 SLC7A8 SMOC1 SOAT1 SORCS3 SPOCK2 SPOCK3 SPON1 SRXN1 STEAP3 STX1B SULF2 SYT12 TIMP2 TLR2 TMEFF2 TOMM34 TPH2 TREM2 TRIM25 TRIM36 UPP1 VAT1L VAV1 VCAM1 VCPKMT VIM WFS1 WLS YJEFN3
